Paper: PMC3964217
Gene lists read by software from the paper's tables and supplementary files (Rummagene). Names were converted to human gene symbols, whatever the organism studied; row order is not kept.

Column: oncotarget-05-417-s001.xls-Supplemental_Table_1-p53_R273H_bound_promoters
Caption: promoter regions with significant binding specific to GOF mutant p53 determined for further analysis (**Supplemental Table 1**)
Genes (723): AAMDC, AAR2, ABCA3, ABCB10, ABCD3, ABHD17B, ABLIM3, ACSL3, ADAM22, ADIPOR2, ADRM1, AEBP2, AGBL5, AGO3, AGTPBP1, AHCTF1, AHCYL1, AHCYL2, AIDA, AIG1, AKAP10, AKT2, ALG10B, ALKBH3, AMD1, ANAPC13, ANKIB1, ANKRD18A, ANO6, AP4B1, APBB3, APOLD1, ARHGAP1, ARHGAP11B, ARHGAP33, ARHGEF12, ARL6IP1, ARL6IP6, ARPC1A, ASB1, ASB3, ATAD3B, ATG101, ATP5MC1, ATP6V0B, ATRN, ATXN2L, AZIN1, B9D1, BCL2L13, BICD1, BICD2, BIRC6, BOP1, BPHL, BPTF, BRAF, BRD10, BRPF1, BUD31, C18orf21, C1GALT1, C1orf174, C2orf76, C6orf120, C6orf52, C8G, C8orf44-SGK3, C9orf43, CABIN1, CAGE1, CALCOCO1, CALM1, CALM2, CALM3, CAMKMT, CAMSAP2, CAMTA1, CATSPERD, CBX1, CBX6, CCDC107, CCDC121, CCDC137, CCDC174, CCDC47, CCDC6, CCDC97, CCNE1, CCNT2, CCT7, CD2BP2, CDC40, CDC42BPA, CDC42EP3, CDK13, CDK19, CDK5RAP3, CDK8, CDKN1B, CENPB, CENPO, CEP192, CEP57, CEP89, CFAP119, CFAP418, CFAP52, CFAP69, CHPF, CHRNA7, CILK1, CKS1B, CKS2, CLCN6, CLK2, CLTC, CNOT8, COG1, COMMD5, COP1, COPS3, COPS7B, COX20, COX5A, COXFA4, CPEB2, CPSF3, CPSF4, CPSF7, CRAT, CREB1, CRELD1, CSPP1, CTDSPL2, CWC27, CYRIB, DAP3, DARS2, DCAF6, DCAF7, DCLRE1B, DCP1B, DCPH1, DDX41, DDX42, DDX47, DDX50, DEDD, DESI1, DGCR8, DHODH, DHX40, DHX9, DIAPH1, DIP2B, DISC1, DLST, DLX4, DLX6, DMTF1, DNAAF19, DNAI4, DNAJC25, DNAJC25-GNG10, DNAJC3, DPP9, DPY19L4, DR1, DRG2, DSTN, DSTYK, DTWD1, DTX4, DUSP23, DVL2, E2F5, EEF2K, EEIG2, EFCAB7, EFTUD2, EID2B, EIF1AD, EIF2AK4, EIF2S1, EIF3B, EIF3D, EIF4A1, EIF4B, EIF4H, EIF5, EIF5B, EIF6, ELOVL2, EMC6, EMC7, EMC8, EME1, ENAH, ENDOG, ENSA, ENY2, EPB41L4B, ERLIN1, ETS1, EXOSC5, EXT1, FAM110A, FAM168A, FAM168B, FAM220A, FAM227B, FARS2, FBL, FBXO15, FBXO36, FBXO38, FBXO46, FCHO2, FCHSD2, FDPS, FEM1A, FGD6, FGFR1OP2, FIZ1, FMNL3, FNTA, FOS, FOSB, FOSL2, FOXK1, FOXK2, FOXN2, FUBP3, FZD5, G3BP1, GANC, GARRE1, GID8, GINM1, GMPPA, GNB1L, GOLGA1, GOLGA5, GOLIM4, GOSR2, GPC2, GPR176, GPR39, GRK4, GRPEL2, GSPT1, GTF3C4, GTPBP10, GTPBP2, GUCD1, GUF1, H2BC17, H2BC21, HAPSTR1, HARS2, HDAC2, HDAC4, HDGF, HECTD1, HENMT1, HIVEP1, HMGCR, HMGN4, HMGXB3, HNRNPA0, HNRNPA1, HNRNPA3, HNRNPD, HNRNPUL2, HPS5, HS3ST3B1, HSCB, HYAL3, IARS1, IFT38, IGF2R, ILF3, IMP4, INO80, INO80B, INO80E, INTS4, IP6K1, IRF2BPL, ISG20L2, ISL2, IST1, ITSN1, IVNS1ABP, KAT5, KATNAL1, KBTBD2, KBTBD4, KDM5A, KDM7A, KHK, KIAA1143, KIF15, KIF1B, KIF21A, KLHDC3, KLHL22, KMT2A, KNL1, KNTC1, KRTCAP2, LAMTOR4, LETMD1, LGI4, LIMD1, LNPEP, LONP1, LOXL3, LPIN3, LRRC27, LRRC46, LRRC49, LRSAM1, LYSMD1, LZIC, LZTR1, M6PR, MAD2L1BP, MAGI3, MAP2K5, MAP3K14, MAP3K4, MAPK8IP3, MARCHF4, MARCHF7, MAST2, MATCAP2, MAZ, MBD4, MBTD1, MCOLN1, MDH2, MEA1, MED22, MEF2D, METTL13, METTL21A, METTL25, MFAP3, MGME1, MIB2, MICALL1, MLF2, MORF4L2, MPC2, MPND, MPZL1, MRFAP1, MRPL24, MRPL51, MRPS12, MRPS23, MRPS26, MTF2, MTIF2, MTMR4, MTRES1, MUTYH, MYLIP, MYO1B, NAB1, NAPA, NATD1, NCAPD2, NCDN, NCLN, NDE1, NDUFA6, NDUFAF6, NDUFS3, NDUFS7, NDUFV2, NECTIN2, NEURL4, NFAT5, NFE2L1, NIF3L1, NIPBL, NIT1, NME1, NME1-NME2, NOP14, NOP16, NPAT, NPC1, NPM1, NRDC, NUCB2, NUF2, NUP188, NUTF2, OAZ2, ODAD3, OGA, OGDH, OGFRL1, OTULIN, OXSR1, PAFAH1B3, PAGR1, PAK1IP1, PARK7, PARP2, PBRM1, PCBD2, PCBP2, PCF11, PCID2, PCIF1, PDK1, PDP1, PET117, PEX1, PEX3, PHC1, PHF21A, PHTF2, PIKFYVE, PLAGL2, PLCB4, PLD3, PLK3, PLS1, PMM2, PMVK, PNKD, POC1B, POGK, POLR2A, POLR3E, POLR3G, POMT2, POU2F1, POU2F2, PPM1D, PPP1R3D, PPP4R3B, PRADC1, PRC1, PRCC, PRDX6, PRKAA1, PRKAB2, PRKCE, PRPF40A, PRR14, PRR7, PRRC2C, PSENEN, PSMD1, PSMD3, PSMD8, PSMG4, PTBP1, PTGER4, PTK6, PTMA, QSOX1, R3HCC1, RAB1A, RABGAP1L, RABL6, RAD51, RALY, RARS1, RASAL2, RASD1, RASSF8, RBBP4, RBBP5, RBCK1, RBKS, RBM25, RBM39, RBM48, RDH10, RETREG2, RFX7, RHBDD3, RHEB, RHOF, RIBC1, RICTOR, RIF1, RIOK1, RMND5B, RNF115, RNF187, RNF2, RNF214, RNF32, RPL35, RPL5, RPRD2, RPS12, RPS14, RPS15, RPS16, RPS19, RPS5, RPTOR, RRM2B, RTL10, RTTN, RUSC2, RWDD1, S100PBP, SAMD1, SCAF8, SCO1, SCYL3, SDHAF1, SDHAF2, SEC24C, SEC61A1, SENP1, SEPTIN7, SF3B1, SF3B2, SFT2D1, SGPL1, SH2B1, SHKBP1, SIPA1, SKP2, SLC16A1, SLC16A13, SLC17A5, SLC25A19, SLC25A32, SLC25A40, SLC27A4, SLC30A7, SLC33A1, SLC35A4, SLC35B1, SLC35E2B, SLC44A1, SLC71A1, SLTM, SMARCD1, SMCR8, SNAP29, SNX14, SNX19, SNX27, SNX29, SNX30, SNX5, SOD2, SPNS1, SPRY2, SPTAN1, SRGAP1, SRRM1, SRRT, ST13, ST20-MTHFS, STAG3, STAM2, STIM1, STK17A, STK4, STK40, STT3B, STX4, STYXL1, SUCO, SUDS3, SUPT4H1, SYNJ2, TBC1D10B, TBX6, TCTA, TEAD1, TEX22, TFRC, THAP10, THAP12, THBS3, TIGD7, TIMM21, TIPARP, TIPRL, TMBIM6, TMED2, TMED4, TMEM116, TMEM117, TMEM134, TMEM167B, TMEM243, TMEM259, TMEM44, TMEM60, TMEM68, TMEM9B, TOMM6, TOP3A, TOP3B, TOR3A, TRAM2, TRAPPC14, TRAPPC3, TRAPPC9, TRIB1, TRIM13, TRIM28, TRIM33, TRIM37, TRIM41, TRIM46, TRIP12, TRIP6, TRMT1L, TRMT61A, TRNAU1AP, TSEN15, TSEN34, TSLIG3B, TSNAX, TSR2, TSSK6, TTC9C, TUBB6, TUBD1, TVP23B, TXNDC12, TXNDC9, TYMS, UBA2, UBE2D2, UBE2D3, UBE2V2, UBE3C, UBR5, UCHL1, UCP2, UGDH, UGGT1, USP3, USP31, USP48, USP9X, UTP18, UTP23, UVRAG, VAMP1, VAMP4, VAPA, VEGFA, VEZF1, VMA22, VPS18, VPS26C, VPS29, VPS37C, WBP1, WBP2, WDR25, WDR43, WNK1, WNK3, WRNIP1, XPNPEP3, XPO1, XPO6, XXYLT1, XYLB, YAF2, YKT6, YTHDF1, YTHDF3, ZBTB35, ZBTB37, ZBTB7B, ZC3H6, ZDHHC5, ZFAND3, ZFP36, ZFP82, ZFYVE9, ZKSCAN1, ZMIZ2, ZNF146, ZNF169, ZNF23, ZNF230, ZNF260, ZNF263, ZNF284, ZNF3, ZNF335, ZNF341, ZNF382, ZNF384, ZNF408, ZNF524, ZNF568, ZNF581, ZNF652, ZNF696, ZNF697, ZNF706, ZNF740, ZNF764, ZNF782, ZNF829, ZNF839, ZNRD2, ZRANB3, ZYX

Column: oncotarget-05-417-s001.xls-Supplemental_Table_1-p53_R273H_high-signal_selected_bound_promoters
Caption: promoter regions with significant binding specific to GOF mutant p53 determined for further analysis (**Supplemental Table 1**)
Genes (378): ABCB10, ABCD3, ABHD17B, ABLIM3, ACSL3, ADAM22, AGBL5, AGO3, AGTPBP1, AHCTF1, AHCYL1, AHCYL2, AIDA, AIG1, AMD1, ANAPC13, ANKIB1, ANKRD18A, AP4B1, APBB3, ARL6IP6, ARPC1A, ASB1, ASB3, ATAD3B, ATP6V0B, AZIN1, BICD2, BIRC6, BOP1, BPHL, BRAF, BRD10, BRPF1, BUD31, C1GALT1, C1orf174, C2orf76, C6orf120, C6orf52, C8orf44-SGK3, C9orf43, CAGE1, CALM2, CAMKMT, CAMSAP2, CAMTA1, CCDC107, CCDC121, CCDC174, CCNT2, CCT7, CDC40, CDC42BPA, CDC42EP3, CDK13, CDK19, CENPO, CFAP418, CFAP69, CHPF, CILK1, CKS1B, CKS2, CLCN6, CLK2, CNOT8, COMMD5, COP1, COPS7B, COX20, COXFA4, CPEB2, CPSF3, CPSF4, CRAT, CREB1, CRELD1, CSPP1, CWC27, CYRIB, DAP3, DARS2, DCAF6, DCLRE1B, DCPH1, DDX41, DEDD, DHX9, DIAPH1, DISC1, DLX6, DMTF1, DNAI4, DNAJC25, DNAJC25-GNG10, DPY19L4, DR1, DSTYK, DUSP23, E2F5, EEIG2, EFCAB7, EIF3B, EIF4H, EIF5B, ELOVL2, ENAH, ENDOG, ENSA, ENY2, EPB41L4B, EXT1, FAM168B, FAM220A, FARS2, FBXO36, FBXO38, FCHO2, FDPS, FNTA, FOSL2, FOXK1, FOXN2, FUBP3, FZD5, G3BP1, GID8, GINM1, GMPPA, GOLGA1, GOLIM4, GPC2, GPR39, GRK4, GRPEL2, GTF3C4, GTPBP10, GTPBP2, GUF1, H2BC17, H2BC21, HARS2, HDAC2, HDAC4, HDGF, HENMT1, HIVEP1, HMGCR, HMGN4, HMGXB3, HNRNPA0, HNRNPA3, HNRNPD, HYAL3, IARS1, IGF2R, IMP4, IP6K1, ISG20L2, IVNS1ABP, KBTBD2, KDM7A, KHK, KIAA1143, KIF15, KIF1B, KLHDC3, KRTCAP2, LAMTOR4, LIMD1, LNPEP, LOXL3, LRSAM1, LYSMD1, LZIC, MAD2L1BP, MAGI3, MAP3K4, MARCHF4, MARCHF7, MAST2, MATCAP2, MBD4, MDH2, MEA1, MED22, MEF2D, METTL13, METTL21A, MFAP3, MIB2, MPC2, MPZL1, MRFAP1, MRPL24, MTF2, MTIF2, MTRES1, MUTYH, MYLIP, MYO1B, NAB1, NCDN, NDUFAF6, NIF3L1, NIPBL, NIT1, NOP14, NOP16, NPM1, NRDC, NUF2, NUP188, OGDH, OGFRL1, OTULIN, OXSR1, PAK1IP1, PARK7, PBRM1, PCBD2, PDK1, PDP1, PEX1, PEX3, PHTF2, PIKFYVE, PLK3, PLS1, PMVK, PNKD, POGK, POLR3G, POU2F1, PPP4R3B, PRADC1, PRCC, PRDX6, PRKAA1, PRKAB2, PRKCE, PRPF40A, PRR7, PRRC2C, PSMD1, PSMG4, PTGER4, PTMA, QSOX1, R3HCC1, RAB1A, RABGAP1L, RARS1, RASAL2, RBBP4, RBBP5, RBKS, RBM48, RDH10, RETREG2, RHEB, RICTOR, RIF1, RIOK1, RMND5B, RNF115, RNF187, RNF2, RNF32, RPL35, RPL5, RPRD2, RPS12, RPS14, RRM2B, RUSC2, RWDD1, S100PBP, SCAF8, SCYL3, SEC61A1, SEPTIN7, SF3B1, SFT2D1, SKP2, SLC16A1, SLC17A5, SLC25A32, SLC25A40, SLC27A4, SLC30A7, SLC33A1, SLC35A4, SLC35E2B, SLC44A1, SLC71A1, SNX14, SNX27, SNX30, SOD2, SPTAN1, SRRM1, SRRT, STAG3, STAM2, STK17A, STK40, STT3B, STYXL1, SUCO, SYNJ2, TCTA, TFRC, THBS3, TIPARP, TIPRL, TMED4, TMEM167B, TMEM243, TMEM44, TMEM60, TMEM68, TOMM6, TOR3A, TRAM2, TRAPPC14, TRAPPC3, TRAPPC9, TRIB1, TRIM33, TRIM41, TRIM46, TRIP12, TRIP6, TRMT1L, TRNAU1AP, TSEN15, TSNAX, TXNDC12, TXNDC9, UBE2D2, UBE2D3, UBE2V2, UBE3C, UBR5, UCHL1, UGDH, UGGT1, USP48, UTP23, VAMP4, VEGFA, VMA22, WBP1, WDR43, WRNIP1, XPO1, XXYLT1, XYLB, YKT6, YTHDF3, ZBTB35, ZBTB37, ZBTB7B, ZC3H6, ZFAND3, ZFYVE9, ZKSCAN1, ZMIZ2, ZNF169, ZNF3, ZNF696, ZNF697, ZNF706, ZNF782, ZRANB3, ZYX

Column: oncotarget-05-417-s001.xls-Supplemental_Table_2-ETS1-bound_promoters
Caption: promoter regions with significant binding specific to GOF mutant p53 determined for further analysis (**Supplemental Table 1**)
Genes (517): AAMDC, AAMP, AAR2, ABI2, ACOT13, ADAM15, ADNP, ADPRHL1, ADPRS, ADRM1, AGBL5, AHCYL2, AHSA1, AKAP10, AKIRIN1, ALDH3A2, ALG10B, ALYREF, ANKRD13D, ANKRD18A, ANKRD24, ANO6, AP2S1, AP4E1, ARHGAP1, ARHGEF12, ARHGEF2, ARPC2, ARPC5L, ARV1, ASAP1, ASB1, ASB6, ASF1B, ATG101, ATG16L1, ATP6V1H, B3GALT6, BACC1, BANP, BICD1, BICD2, BIRC6, BLOC1S5, BOD1, BOD1L1, BOLA1, BRIX1, BTBD19, BTRC, BUB1B, BUD31, C19orf44, C1orf174, C2orf76, C6orf120, C8G, C8orf44-SGK3, C9orf43, CALCOCO1, CALR3, CAPRIN2, CARS1, CCDC150, CCDC163, CCDC174, CCDC90B, CCDC97, CCT3, CD2BP2, CDC40, CDC45, CDK13, CDK5, CEBPD, CEP57, CEP89, CFAP418, CHD7, CHEK2, CHMP4B, CHPF, CHST2, CIAO1, CIPC, CIZ1, CKS1B, CKS2, CLASRP, CNOT9, CNPPD1, COA1, COG8, COPE, COQ8A, CPSF1, CPSF7, CREB3, CRK, CRTC2, CSGALNACT2, CSKMT, CSNK1A1, CUL4A, CYB5D1, CYP4V2, DAP3, DARS2, DBNL, DCAF6, DDX23, DDX49, DEDD, DEDD2, DGAT1, DLX1, DMTF1, DNAAF19, DNAAF5, DNAJB6, DNLZ, DPM3, DPP8, DPP9, DPY19L4, DR1, DYNLT4, ECH1, EFCAB7, EIF1AD, EIF2AK4, EIF6, EMC8, EME1, EMG1, ENY2, ERBIN, ERC1, ERF, ERMARD, ESPL1, ETV3, ETV6, EXOC2, EXOC7, EXOSC4, EXT1, FAAP20, FAF2, FAM120B, FAM168A, FAM20B, FAM222A, FAM91A1, FANCC, FBXO36, FBXO46, FBXO48, FCHSD2, FEM1A, FIBP, FIRRM, FKBP1A, FOSB, FOXA3, FUBP3, GAPVD1, GARRE1, GFUS, GLUL, GPBP1L1, GPR108, GPS2, GRK4, GSPT1, GTF2I, GTPBP2, H4C8, HIGD2A, HIKESHI, HMBOX1, HMGN4, HNRNPF, HSPD1, HSPE1, HSPE1-MOB4, IFT20, IGF2R, IMP4, ING4, INTS1, INTS9, INVS, IPO13, IPPK, IQCH, IRF2BP1, ISG20L2, IST1, ISY1, ISY1-RAB43, ITCH, ITGB3BP, JARID2, KBTBD2, KIF3B, KLHDC3, KLHL18, KLHL20, KLHL42, LAS1L, LCORL, LETM1, LHX4, LIN37, LMNA, LNPEP, LRSAM1, LYSMD1, MAD2L1BP, MAEA, MAN1A2, MAP3K7, MAPK8IP3, MBD5, MBTD1, MCM7, MDH2, MEA1, MED15, MEF2D, MEN1, MEPCE, METTL18, METTL21A, MEX3A, MLF2, MLLT11, MORN1, MRPL24, MRPL50, MRPS12, MRPS26, MRPS33, MSANTD2, MSH6, MTMR4, MYBL1, N4BP2, NATD1, NCAPD2, NCDN, NCKAP5L, NCLN, NDC1, NDUFS7, NFAT5, NFKB2, NIT1, NME1, NME1-NME2, NMT1, NOC3L, NOP14, NOXA1, NSMCE2, NTAN1, NTHL1, NUDT1, NUF2, NUMA1, NUTF2, ODAD3, OXR1, PAK1IP1, PALD1, PANK3, PAQR4, PARK7, PCBP2, PCED1A, PCIF1, PDAP1, PDE6D, PER2, PEX1, PGAM5, PGS1, PHB1, PHB2, PHF12, PHF23, PLEKHF1, PLOD3, PMPCA, PNKD, POGK, POLG, POU2F1, PPME1, PPP1R12C, PPP1R35, PPP1R9B, PPP2R5B, PRAF2, PRAME, PRCC, PRDX5, PRKAG1, PRKCE, PRKDC, PRMT6, PRPF4, PRR11, PRRG2, PSENEN, PSMD8, PSMG3, PSRC1, PTBP3, PTCH1, PTK2, PTPN21, PTRH1, RAB32, RABAC1, RABGEF1, RBM45, RBM48, RER1, RETREG2, RFC2, RIC8B, RMND1, RPIA, RPL12, RPLP2, RPS11, RPS14, RPS16, RPS19, RUSC2, SAP130, SCNM1, SCYL3, SDE2, SDHAF2, SEC24A, SENP1, SEPTIN10, SERPINI1, SFT2D1, SGK1, SHOC2, SHPK, SKP2, SLAIN2, SLC25A32, SLC25A40, SLC31A1, SLC44A1, SLC48A1, SLC4A2, SLC75A1, SMCR8, SMG5, SMUG1, SNAP29, SNF8, SNRPA1, SNRPB2, SNRPD1, SNRPE, SNX27, SOWAHC, SPATA33, SPECC1, SPRED3, SRD5A1, SRSF2, ST20-MTHFS, ST3GAL2, STAT1, STAU1, STK25, STK4, STKLD1, STRN, SURF6, SWT1, SYNJ2, TAF3, TBC1D16, TBC1D17, TBX6, TCEANC2, TECPR1, TEX10, TEX22, TFAM, TFEB, THRAP3, TMEM102, TMEM115, TMEM127, TMEM175, TMEM198, TMEM43, TMEM60, TOP3A, TOR4A, TPGS1, TPRKB, TRAF4, TRAF7, TRAM2, TRAPPC3, TRIB1, TRIM41, TRIO, TRIP12, TRIP13, TRMT112, TRMT13, TRMT1L, TRMT2A, TRPC4AP, TSC2, TSNAX, TSNAXIP1, TSSK6, TTC13, TTC16, TTC31, TUBB6, TVP23B, TWF1, TXNDC17, U2SURP, UBA2, UBAC1, UBL7, UBR2, UFD1, UNK, USP32, USP48, VAPA, VCPIP1, VIPAS39, VMA22, VPS37C, VPS50, WASF1, WASHC4, WASL, WBP2, WDR26, WDR37, WDR43, WDR53, WNK1, WRNIP1, XPOT, YAP1, YES1, YWHAZ, ZBTB14, ZBTB37, ZCCHC3, ZCCHC4, ZFYVE9, ZNF112, ZNF133, ZNF140, ZNF143, ZNF155, ZNF189, ZNF221, ZNF224, ZNF225, ZNF226, ZNF227, ZNF230, ZNF234, ZNF235, ZNF260, ZNF263, ZNF283, ZNF284, ZNF32, ZNF384, ZNF408, ZNF425, ZNF444, ZNF45, ZNF524, ZNF529, ZNF546, ZNF568, ZNF569, ZNF585A, ZNF594, ZNF696, ZNF697, ZNF7, ZNF740, ZNF747, ZNF787, ZNF790, ZNF821, ZNF829, ZNFX1, ZNRD2, ZSCAN22, ZSWIM8, ZYX

Column: oncotarget-05-417-s001.xls-Supplemental_Table_2-ETS1_high-signal_selected_bound_promoters
Caption: promoter regions with significant binding specific to GOF mutant p53 determined for further analysis (**Supplemental Table 1**)
Genes (142): AAMP, AHSA1, AKIRIN1, ALG10B, ANKRD24, AP2S1, ARPC2, ASAP1, ASB1, ATG101, B3GALT6, BANP, BICD2, BLOC1S5, BUD31, C1orf174, C8G, C8orf44-SGK3, CAPRIN2, CCDC150, CD2BP2, CDC40, CDC45, CDK5, CHMP4B, CKS1B, CNPPD1, COG8, CRTC2, DARS2, DDX23, DEDD, DPP9, DR1, EIF2AK4, ENY2, ETV3, ETV6, EXOC2, EXOSC4, FAF2, FAM120B, FAM222A, FBXO36, FBXO46, FCHSD2, FIRRM, GARRE1, GFUS, GPBP1L1, GRK4, GSPT1, HIKESHI, HMBOX1, HNRNPF, HSPD1, IMP4, ING4, INTS9, ISG20L2, KIF3B, LETM1, LNPEP, LYSMD1, MAD2L1BP, MED15, METTL21A, MEX3A, MLLT11, MORN1, MRPL24, MRPS26, MYBL1, NFKB2, NOP14, NUTF2, PANK3, PEX1, PGS1, PHB2, PHF23, PNKD, PRCC, PRMT6, PSENEN, RABAC1, RBM48, RPS19, SCNM1, SCYL3, SENP1, SLC4A2, SMCR8, SNAP29, SNRPD1, SPECC1, SRD5A1, ST3GAL2, STK25, SURF6, TBX6, TCEANC2, TECPR1, TEX10, TMEM115, TOR4A, TRAF7, TRAM2, TRAPPC3, TRMT1L, TRPC4AP, TSC2, TSNAXIP1, UBA2, UBAC1, UNK, VAPA, VCPIP1, VMA22, YAP1, ZNF133, ZNF155, ZNF221, ZNF224, ZNF225, ZNF226, ZNF227, ZNF230, ZNF260, ZNF284, ZNF32, ZNF384, ZNF425, ZNF45, ZNF529, ZNF546, ZNF569, ZNF585A, ZNF696, ZNF740, ZNF790, ZNF829

Column: oncotarget-05-417-s001.xls-Supplemental_Table_3-GABPA-bound_promoters
Caption: promoter regions with significant binding specific to GOF mutant p53 determined for further analysis (**Supplemental Table 1**)
Genes (1467): AAK1, AAR2, ABCD1, ABHD17A, ABHD17B, ACAD11, ACO2, ACOT13, ACOT8, ACTR2, ACVR2A, ADAM17, ADAT2, ADIPOR2, ADO, ADPRHL1, ADPRM, ADPRS, ADRM1, ADSL, AFTPH, AGO3, AHSA1, AKT2, AKTIP, ALG10B, ALG3, ALKBH1, ALKBH3, ALKBH4, ALYREF, AMD1, AMDHD1, ANAPC11, ANAPC5, ANKIB1, ANKRD24, ANKRD42, ANKS3, ANTKMT, AP1AR, AP1B1, AP1M1, AP2A1, AP3S1, AP4B1, AP5Z1, APBA3, APEH, APMAP, AQR, AREL1, ARF4, ARFGAP1, ARFIP1, ARFRP1, ARHGAP1, ARHGDIA, ARHGEF12, ARID3B, ARIH2, ARK2N, ARL16, ARPC2, ARPC3, ARPC5L, ARPP19, ARV1, ASAH2B, ASB1, ASB3, ASB6, ASXL2, ATAD1, ATAD3B, ATG101, ATG16L1, ATG2B, ATP13A1, ATP5F1C, ATP5F1E, ATP5MK, ATP5PD, ATP5PF, ATP6V0A2, ATP6V1A, ATXN10, B3GAT3, BACC1, BAG1, BAG4, BANP, BBIP1, BBS10, BCAP31, BCAS2, BCAS3, BCL2L13, BET1L, BLZF1, BOD1L1, BORCS5, BPGM, BRD8, BRF2, BRIX1, BTD, BTF3, BUD31, C11orf24, C12orf60, C16orf46, C17orf100, C18orf21, C19orf25, C19orf44, C19orf53, C1QBP, C1orf52, C1orf74, C2CD3, C2orf68, C5orf22, C5orf34, C6orf120, C6orf52, C6orf89, C8orf33, C8orf44-SGK3, C8orf76, CAGE1, CALR3, CALU, CAP1, CAPN10, CAPRIN2, CAPZB, CARS1, CATSPERD, CBX8, CCAR2, CCDC102B, CCDC137, CCDC15, CCDC174, CCDC25, CCDC38, CCDC39, CCDC47, CCDC51, CCDC71, CCDC77, CCDC9, CCNL2, CCT2, CCT7, CCZ1, CCZ1B, CD2BP2, CDC123, CDC16, CDC20, CDC26, CDC37, CDC37L1, CDC45, CDK13, CDK5, CDK5RAP1, CDK9, CDKL3, CEBPZ, CENPH, CENPQ, CEP57, CES2, CFAP298, CFAP53, CFAP57, CFAP61, CFDP1, CGGBP1, CHCHD2, CHCHD3, CHCHD5, CHERP, CHMP1A, CHMP2A, CHPF, CHPF2, CHTF8, CIAO1, CINP, CIPC, CIRSR, CKS1B, CLASRP, CLCN6, CLINT1, CLNS1A, CNOT10, CNST, CNTROB, COA4, COA5, COA6, COG3, COG8, COMMD2, COMMD5, COPE, COPS2, COPS3, COPS7A, COPS7B, COPS9, COQ4, COX10, COX14, COX5B, COX6A1, COX8A, CPSF1, CPSF3, CPSF7, CPTP, CREB3, CRK, CRTC2, CSKMT, CSNK1A1, CSNK2A1, CSTF2T, CSTPP1, CTR9, CTU1, CUL4A, CUTC, CWC15, DARS2, DBNL, DCAF16, DCAF7, DCDC1, DCLRE1B, DCP1A, DCPH1, DCTN3, DCUN1D5, DDA1, DDOST, DDX18, DDX19A, DDX21, DDX24, DDX42, DDX46, DDX47, DDX49, DDX55, DEDD, DEPDC4, DERL2, DET1, DGUOK, DHPS, DHX30, DHX38, DHX57, DHX8, DISP1, DLST, DLX4, DMAP1, DMTF1, DMWD, DNAAF5, DNAAF8, DNAH7, DNAI4, DNAJB6, DNAJB9, DNAJC14, DNAJC24, DNAJC25, DNAJC25-GNG10, DNAJC7, DNLZ, DPCD, DPH2, DPH3, DPH7, DPM1, DPM3, DPP8, DPP9, DPY19L4, DR1, DRG2, DROSHA, DSTYK, DTWD1, DUS1L, DUT, DZIP3, E2F4, EAF1, EARS2, ECD, ECE2, ECHDC1, ECSIT, EDC3, EDC4, EEF1B2, EFCAB6, EFCAB7, EHMT1, EIF1AD, EIF2B1, EIF2B2, EIF2S1, EIF2S3, EIF3G, EIF3H, EIF3I, EIF3L, EIF4A1, EIF4E2, EIF5B, EIF6, ELAC2, ELAVL1, ELMOD2, ELOF1, ELP1, ELP2, EMC4, EMC7, EMC8, EME1, EME2, EMG1, ENDOV, ENTR1, EPN1, ERBB2, ERCC3, ERCC5, ERGIC3, ERH, ERI2, ERLEC1, ERMARD, ETV3, EXD2, EXD3, EXOC1, EXOC2, EXOC3, EXOSC3, EXOSC4, EXT1, EXTL2, EYA3, FAF2, FAM114A2, FAM120B, FAM149B1, FAM227B, FAM234A, FAM32A, FAM8A1, FAM91A1, FANCI, FANCM, FARSA, FASTKD5, FBXL17, FBXL18, FBXL6, FBXO22, FBXO28, FBXO36, FBXO38, FBXW11, FBXW2, FBXW8, FBXW9, FCF1, FEM1A, FEM1B, FEN1, FERRY3, FIRRM, FIS1, FIZ1, FKBP1A, FKBP2, FLAD1, FOXA3, FOXJ3, FOXRED1, FRA10AC1, FRS2, FUBP3, FYRD1, FZR1, G6PD, GABARAPL2, GABPA, GALK2, GANC, GAPDH, GAPVD1, GAR1, GATAD1, GBA2, GCC1, GCC2, GCFC2, GCN1, GDAP1, GEMIN8, GFM1, GFM2, GGA1, GID8, GIN1, GLRX5, GLYCTK, GMPR2, GNAI3, GNL2, GOLGA1, GOLGA3, GOLGB1, GON7, GOSR1, GOSR2, GPATCH2L, GPATCH8, GPC1, GPS1, GPS2, GRPEL2, GSPT1, GSTCD, GTF2H2C, GTF2H2C_2, GTF3C1, GTF3C4, GTF3C5, GTPBP4, GTSF1, GUCD1, GYS1, HACL1, HARS2, HAT1, HCCS, HDHD2, HELQ, HEMK1, HGS, HIKESHI, HMGN4, HMGXB3, HNRNPA1L2, HNRNPC, HPS5, HSP90B1, HSPA4, HSPA5, HSPD1, HYCC2, IDH3B, IER2, IFI27L1, IFT20, IFT22, IFT56, IGHMBP2, IMP4, IMPACT, INCENP, ING1, ING4, INO80B, INPP5K, INSIG2, INTS1, INTS12, INTS14, INTS3, INTS4, INVS, IPO4, IPO7, IPPK, IRF2BP1, ISG20L2, ISY1, ISY1-RAB43, ITFG2, ITGB1BP1, ITGB3BP, ITPA, JMJD8, JOSD2, JRK, JRKL, KARS1, KAT8, KATNIP, KBTBD4, KCTD10, KCTD16, KCTD2, KCTD5, KDM4D, KDM5A, KHDC4, KIAA0825, KIAA1958, KIF22, KIF23, KIF3B, KIF4A, KIF5C, KLHDC3, KLHDC4, KLHL18, KLHL20, KLHL28, KMT5A, KNOP1, KRIT1, KRR1, KTI12, KYAT1, LARP4, LARS1, LAS1L, LDAH, LEMD3, LETM1, LETMD1, LLPH, LNP1, LONP1, LRIF1, LRRC28, LRRC41, LRRC47, LRRC49, LRRC58, LRRC8A, LRRFIP2, LRWD1, LSG1, LSM5, LTN1, LTV1, LUC7L, LUC7L2, LYAR, LYPLA2, LYRM7, LYSET, LYSMD1, LZIC, LZTFL1, M6PR, MAEA, MAGEA12, MAK16, MAN2C1, MANBAL, MANF, MAP2K5, MAP3K13, MAP3K7, MAPDA, MAPK1IP1L, MAPK8IP3, MAPKAP1, MARCHF6, MARK3, MASTL, MBD5, MBTPS2, MCAT, MCEE, MCFD2, MCM3AP, MCM4, MCM7, MCM8, MCRIP1, MCTS2, MDH2, MDM4, MDN1, MEA1, MED10, MED15, MED17, MED18, MED19, MED23, MED31, MED6, MED7, MED8, METTL13, METTL21A, METTL25B, METTL2A, METTL2B, METTL3, METTL6, METTL9, MFAP3, MFN1, MIB2, MIEF1, MIGA1, MINDY3, MITD1, MKRN2, MLEC, MLF2, MLLT1, MMAA, MMUT, MOAP1, MOCS3, MON2, MORC3, MORN1, MORN2, MOSMO, MRM2, MRPL16, MRPL18, MRPL21, MRPL24, MRPL27, MRPL28, MRPL3, MRPL33, MRPL43, MRPL44, MRPL47, MRPL51, MRPL54, MRPL58, MRPS10, MRPS18A, MRPS18C, MRPS21, MRPS22, MRPS23, MRPS31, MRPS33, MRPS34, MSANTD4, MST1, MTBP, MTERF1, MTERF4, MTF1, MTG1, MTG2, MTIF2, MTMR14, MTMR4, MTMR9, MTOR, MTR, MTRF1, MTRF1L, MTTP, MTX2, MTX3, MUL1, MVB12A, MYBBP1A, MYBL1, MYCBP, MYG1, MYL6B, MYO19, NAA20, NAA50, NABP2, NACA, NCAPD2, NCAPG, NCDN, NCSTN, NDE1, NDOR1, NDUFA13, NDUFAF7, NDUFAF8, NDUFB5, NDUFB9, NDUFS1, NDUFS3, NDUFS7, NEDD1, NEDD8, NEDD8-MDP1, NEK9, NELFB, NEMP1, NFATC2IP, NFE2L1, NFS1, NFYA, NGDN, NGRN, NIF3L1, NIPBL, NIT1, NKAPD1, NKIRAS2, NME1, NME1-NME2, NME7, NMNAT1, NOC3L, NOL10, NOL12, NOM1, NOP16, NOP2, NOP53, NOP58, NOSIP, NOXA1, NR1H2, NSA2, NSL1, NSMCE1, NSUN5, NSUN6, NTHL1, NTMT1, NUB1, NUBP2, NUDT1, NUDT21, NUDT5, NUF2, NUMA1, NUP107, NUP155, NUP54, NXT1, OARD1, OCIAD1, ODAD3, OGFOD1, OGFOD2, OPA1, ORC1, ORC3, ORC4, OSBPL11, OST4, OTUD5, OTUD7B, OVCA2, OXLD1, OXSR1, PAAF1, PAFAH1B2, PAK1IP1, PALB2, PANK3, PAPSS1, PARL, PARS2, PCBP2, PCED1A, PCID2, PCNP, PCNX3, PCYT1A, PDAP1, PDCD10, PDCD11, PDCD2, PDCD6, PDE12, PDE6D, PDPK1, PDSS1, PET100, PEX1, PEX11A, PEX12, PEX26, PEX3, PFDN2, PGAM5, PGAP3, PGGT1B, PGS1, PHAX, PHB2, PHC1, PHF23, PHF5A, PHKA2, PHRF1, PHTF2, PIBF1, PIGL, PIGM, PIGT, PIGW, PIH1D1, PIH1D2, PIK3C3, PIK3CA, PIK3R4, PKIB, PLD3, PLEKHJ1, PLEKHM3, PLOD3, PMM2, PMPCA, PNKD, POLA1, POLDIP2, POLDIP3, POLL, POLR1C, POLR2C, POLR2H, POLR2K, POLR2M, POLRMT, PPIH, PPIL2, PPIL3, PPM1G, PPME1, PPP1R35, PPP1R9B, PPP2R5E, PPP4C, PRADC1, PRDX5, PRELID1, PRIM2, PRKAB1, PRKACB, PRKAG1, PRKDC, PRP4K, PRPF18, PRPF3, PRPF38A, PRPF38B, PRPF4, PRPF6, PRRG2, PRSS27, PRUNE1, PSEN1, PSENEN, PSMA6, PSMB1, PSMB4, PSMB7, PSMC1, PSMC3IP, PSMC5, PSMD11, PSMD6, PSMD7, PSMD9, PSME3, PSMG3, PTAR1, PTPN1, PTRH2, PUF60, PYGO2, PYM1, RAB11A, RAB11B, RAB24, RAB2B, RAB40C, RAB5A, RAB5C, RAB5IF, RAB7A, RABEPK, RABGEF1, RACK1, RAD1, RAD51AP1, RALA, RAMAC, RAP2C, RARS1, RARS2, RB1, RB1CC1, RBBP4, RBBP5, RBM28, RBM48, RCHY1, RECQL5, RER1, REXO4, RFC2, RFNG, RFX3, RFXANK, RGP1, RHOT2, RIC8A, RIOK1, RMDN1, RMND1, RMND5B, RNF121, RNF185, RNF20, RNF25, RNF4, RNF6, ROMO1, RPA2, RPE, RPF1, RPF2, RPL18A, RPL26L1, RPL27, RPL28, RPL29, RPL30, RPL31, RPL34, RPL35, RPL37, RPL38, RPL41, RPL6, RPLP2, RPS11, RPS14, RPS15, RPS16, RPS19, RPS19BP1, RPS20, RPS21, RPS25, RPS26, RPS27, RPS5, RPS6, RPS6KC1, RPS7, RRP15, RRP36, RRS1, RSL1D1, RSPRY1, RTF2, RTTN, RUVBL1, RUVBL2, RWDD4, SAMD15, SAMD8, SAMM50, SAP30BP, SAR1A, SAR1B, SART1, SASS6, SBDS, SCAF1, SCLY, SCNM1, SCO1, SCRN3, SCYL2, SDAD1, SDHAF1, SDHAF2, SDHC, SDHD, SEC14L1, SEC22B, SEC24A, SEC24C, SEC31A, SEC61G, SELENOO, SENP1, SENP7, SERINC1, SERINC4, SERP1, SERPINI1, SETD4, SETD6, SETDB1, SETX, SF3A2, SF3A3, SF3B2, SF3B5, SF3B6, SFT2D1, SGO2, SGSM2, SGTA, SH3BP5L, SHLD1, SHOC2, SHPK, SHQ1, SIRT3, SIRT6, SKIC8, SLAIN2, SLC12A2, SLC15A4, SLC25A11, SLC25A14, SLC25A32, SLC25A46, SLC30A6, SLC30A7, SLC30A9, SLC33A1, SLC35A2, SLC35A3, SLC35E3, SLC35H1, SLC38A12, SLC39A3, SLC39A6, SLC39A9, SLC44A1, SLC4A2, SLC50A1, SLC52A2, SLC71A2, SLC75A1, SLF1, SLIRP, SMARCD2, SMC6, SMCR8, SMG8, SMIM12, SMIM15, SMIM20, SMIM26, SMIM7, SMUG1, SND1, SNF8, SNIP1, SNRNP200, SNRNP27, SNRPB, SNRPB2, SNRPD1, SNRPE, SNX29, SNX3, SOCS7, SP140L, SPAG8, SPATA33, SPSB3, SRA1, SRBD1, SRP14, SRP19, SRP54, SRP72, SRRT, SRSF2, SRSF4, SRSF5, SSBP1, SSR2, SSR3, ST13, STAM2, STK11IP, STK36, STK38L, STK4, STMP1, STOML2, STRAP, STX10, STX16, STX18, STX4, STYXL1, SUGCT, SUMO1, SUPT4H1, SUPT6H, SUPT7L, SURF1, SURF2, SURF6, SYMPK, SYNJ1, SYNJ2BP, SYNJ2BP-COX16, SYVN1, SZT2, TACO1, TADA3, TAF12, TAF13, TAF1C, TARS2, TASOR2, TASP1, TATDN1, TATDN3, TBC1D13, TBC1D15, TBC1D22A, TBCEL, TBP, TCEANC2, TCOF1, TCP1, TDP2, TECPR1, TECPR2, TEFM, TEPSIN, TERF2IP, TEX10, TEX22, TFB1M, TFB2M, TFIP11, TFRC, TGIF2, THAP1, THAP10, THAP11, THAP5, THAP6, THOC5, THUMPD3, TIGD4, TIGD7, TIMM10B, TIMM29, TIMM8B, TIMMDC1, TIPRL, TM2D3, TMA7, TMBIM6, TMCO1, TMED10, TMED8, TMEM101, TMEM102, TMEM115, TMEM127, TMEM128, TMEM161B, TMEM167A, TMEM175, TMEM186, TMEM198, TMEM203, TMEM208, TMEM218, TMEM222, TMEM230, TMEM234, TMEM258, TMEM33, TMEM38A, TMEM59, TMEM60, TMEM68, TMEM69, TMUB2, TMX3, TNFAIP1, TNKS, TNPO3, TNRC6A, TOGARAM1, TOMM22, TOP3A, TOP3B, TOPBP1, TOR1A, TOR1AIP2, TOR1B, TPD52L2, TPGS1, TPM3, TPRG1L, TPRKB, TRAF7, TRAPPC1, TRAPPC10, TRAPPC12, TRAPPC14, TRAPPC4, TRIM35, TRIM4, TRIM41, TRIM44, TRIP12, TRIP13, TRIP4, TRMT10A, TRMT10C, TRMT11, TRMT112, TRMT13, TRMT1L, TRMT6, TRPT1, TRUB2, TSC2, TSG101, TSLIG3B, TSNAX, TSSK6, TTC1, TTC13, TTC14, TTC16, TTC17, TTC4, TTF1, TTI1, TTLL1, TTLL12, TTPAL, TUSC2, TUT1, TVP23B, TXN2, TXNDC9, TXNL4B, TYW1B, TYW2, U2AF2, UBA2, UBA52, UBAC1, UBE2G2, UBE2J2, UBE2M, UBE2V2, UBE3B, UBE4A, UBL5, UBL7, UBN2, UBOX5, UBP1, UBR7, UBXN8, UCK1, UGDH, UGGT1, ULK4, UNC45A, UNC50, UQCRQ, URB1, URM1, USE1, USF1, USP19, USP30, USP38, UTP11, UTP23, UTP3, UTP4, UTP6, UVSSA, VCF2, VCPIP1, VIPAS39, VIRMA, VMA12, VMA22, VMP1, VPS13B, VPS25, VPS26C, VPS37B, VPS53, VTA1, VTI1A, WARS1, WBP11, WDR18, WDR24, WDR25, WDR26, WDR3, WDR35, WDR37, WDR48, WDR53, WDR55, WDR5B, WDR70, WDR90, WDR93, WRAP73, XKR6, XPNPEP3, XPOT, XRN2, YAE1, YBEY, YES1, YIPF2, YJU2, YKT6, YME1L1, YRDC, YTHDF3, YWHAB, ZBED8L, ZBTB11, ZBTB26, ZBTB34, ZBTB37, ZBTB43, ZBTB49, ZBTB5, ZBTB6, ZC3H10, ZC3HC1, ZCCHC9, ZDHHC4, ZDHHC6, ZDHHC7, ZER1, ZFP41, ZFP62, ZFP91, ZIK1, ZKSCAN1, ZKSCAN4, ZKSCAN8, ZMPSTE24, ZNF133, ZNF134, ZNF138, ZNF140, ZNF141, ZNF17, ZNF202, ZNF205, ZNF211, ZNF221, ZNF226, ZNF227, ZNF229, ZNF23, ZNF235, ZNF251, ZNF263, ZNF264, ZNF266, ZNF284, ZNF3, ZNF324B, ZNF333, ZNF343, ZNF35, ZNF384, ZNF394, ZNF397, ZNF408, ZNF416, ZNF419, ZNF425, ZNF446, ZNF45, ZNF451, ZNF460, ZNF461, ZNF470, ZNF485, ZNF492, ZNF511, ZNF512, ZNF517, ZNF524, ZNF528, ZNF529, ZNF530, ZNF543, ZNF547, ZNF549, ZNF568, ZNF569, ZNF579, ZNF594, ZNF598, ZNF599, ZNF605, ZNF622, ZNF669, ZNF677, ZNF684, ZNF691, ZNF696, ZNF697, ZNF7, ZNF707, ZNF740, ZNF772, ZNF773, ZNF778, ZNF787, ZNF79, ZNF790, ZNF791, ZNF800, ZNF805, ZNF829, ZNF830, ZNF846, ZNHIT2, ZNRD2, ZPR1, ZSCAN20, ZSCAN21, ZSCAN22, ZSCAN9, ZSWIM3, ZSWIM8

Column: oncotarget-05-417-s001.xls-Supplemental_Table_3-GABPA_high-signal_selected_bound_promoters
Caption: promoter regions with significant binding specific to GOF mutant p53 determined for further analysis (**Supplemental Table 1**)
Genes (361): AAR2, ADPRHL1, ADPRM, ADRM1, ADSL, AHSA1, AKT2, ALG10B, ALKBH1, ALKBH3, ANAPC11, ANKRD24, ANKS3, AQR, ARHGAP1, ARL16, ARPC2, ARPC5L, ASB3, ASB6, ATAD1, ATP5MK, BUD31, C6orf120, CAGE1, CCDC137, CCDC71, CD2BP2, CDC16, CDK5RAP1, CDKL3, CLASRP, COA4, COPS2, COPS3, COPS7B, COQ4, CPSF7, CPTP, CTR9, DBNL, DCAF7, DCTN3, DDX18, DDX49, DDX55, DMAP1, DMWD, DNAAF5, DNAJB6, DNAJC24, DNAJC25, DNAJC25-GNG10, DPCD, DPH2, DPH7, DPM3, DUS1L, E2F4, ECSIT, EHMT1, EIF1AD, EIF2S1, EIF4E2, EIF6, EME1, EME2, EMG1, EPN1, EXOC3, EXOSC4, FAM114A2, FAM120B, FAM149B1, FAM32A, FAM91A1, FBXL18, FBXL6, FBXO38, FKBP1A, FKBP2, FRA10AC1, FUBP3, GALK2, GATAD1, GDAP1, GIN1, GLRX5, GOLGA3, GPATCH2L, GPS2, GRPEL2, HARS2, HEMK1, HIKESHI, IDH3B, IER2, IFI27L1, IGHMBP2, IMPACT, ING4, INO80B, INSIG2, INTS1, IPPK, ISG20L2, ISY1, ISY1-RAB43, JRK, KBTBD4, KCTD10, KCTD2, KCTD5, KDM4D, KDM5A, KHDC4, KIAA0825, KLHL20, LARP4, LRRC28, LRRC47, LRRC49, LUC7L2, LYRM7, LYSMD1, LZIC, M6PR, MANBAL, MAPK8IP3, MASTL, MCEE, MCM3AP, MCM8, MCTS2, MDH2, MED15, MED23, MED7, METTL25B, MFAP3, MLEC, MORN1, MRM2, MRPL21, MRPL27, MRPS18A, MRPS21, MRPS23, MRPS31, MRPS34, MTERF1, MTERF4, MTIF2, MTMR4, MTMR9, MTOR, MVB12A, MYG1, NACA, NCAPD2, NDUFB9, NDUFS3, NGRN, NIF3L1, NME1, NME1-NME2, NME7, NMNAT1, NOC3L, NOM1, NOSIP, NOXA1, NR1H2, NSA2, NTHL1, NUBP2, NUDT1, NUF2, NUP155, ODAD3, OGFOD1, OGFOD2, OSBPL11, OVCA2, OXLD1, PAK1IP1, PCBP2, PCED1A, PDCD11, PDCD6, PDSS1, PHB2, PHF23, PIH1D1, PLEKHJ1, POLDIP2, POLL, PPIL3, PPP4C, PRDX5, PRKAB1, PRKAG1, PRPF4, PRPF6, PRRG2, PSENEN, PSMB4, PSMC1, PSMC5, PSMG3, RAB11A, RAB40C, RARS1, RER1, REXO4, RFC2, RFNG, RGP1, RHOT2, RIOK1, RNF121, RNF185, RNF20, RPE, RPF1, RPF2, RPL26L1, RPL30, RPL35, RPLP2, RPS16, RPS19, RPS20, RPS21, RPS5, RPS7, RRS1, RUVBL1, SAR1A, SART1, SBDS, SCNM1, SDHAF1, SDHAF2, SEC22B, SENP1, SERP1, SETX, SF3B2, SIRT3, SLC33A1, SLC35H1, SLC52A2, SLC75A1, SLF1, SLIRP, SMCR8, SMG8, SMUG1, SNF8, SNRNP200, SNRNP27, SNRPE, SPATA33, SPSB3, SSBP1, STK11IP, STX10, STX16, STX4, SUPT4H1, TAF1C, TBC1D22A, TCEANC2, THAP10, THOC5, TIMM29, TMA7, TMCO1, TMEM161B, TMEM208, TMEM230, TMEM59, TMEM68, TNRC6A, TOP3A, TOP3B, TOR1AIP2, TPRG1L, TPRKB, TRAF7, TRAPPC10, TRIM41, TRIP13, TRMT112, TRUB2, TSC2, TSSK6, TTC4, TTF1, TVP23B, UBA2, UBAC1, UBE2M, UBE3B, UBL5, UBL7, UGGT1, UNC50, URM1, USP30, UTP23, VIPAS39, VMA12, VMP1, VPS13B, VPS25, WARS1, WDR24, WDR25, WDR26, WDR37, YBEY, YES1, YIPF2, YKT6, ZBTB26, ZBTB43, ZCCHC9, ZDHHC4, ZDHHC7, ZER1, ZKSCAN1, ZNF133, ZNF221, ZNF226, ZNF227, ZNF229, ZNF235, ZNF251, ZNF284, ZNF3, ZNF343, ZNF384, ZNF394, ZNF408, ZNF45, ZNF485, ZNF529, ZNF569, ZNF598, ZNF599, ZNF696, ZNF740, ZNF778, ZNF805, ZNF829, ZNHIT2, ZNRD2, ZSWIM3, ZSWIM8
